Paper: PMC2920263
Gene lists read by software from the paper's tables and supplementary files (Rummagene). Names were converted to human gene symbols, whatever the organism studied; row order is not kept.

Column: 1476-4598-9-194.nxml--Gene
Caption: The previous data demonstrated that TWIST**1**  EMT and invasion genes regulated by TWIST1 in SNB19 and/or T98G GBM cell linesSNAI2ID1ID2LOXTIMP3SPARCPDGFRBLAMA4FN1CDH11MMP2FAPHGFDSPIL8POSTN
Genes (16): HGF FN1 TIMP3 PDGFRB SNAI2 DSP LAMA4 SPARC FAP ID1 ID2 MMP2 LOX POSTN CDH11 CXCL8
